Paper: PMC8832002
Source: Rummagene, which extracts columns of genes from supplementary tables. Genes are given as human symbols even where the study used another organism, and not in the table's order.

Column: fimmu-13-835888.nxml--Gene_names
Caption: 44 proteins were significantly increased and 25 proteins were decreased in CRS patients ( **Table 1**)  Proteins with significant differences in chronic rhinosinusitisH2AFV;H2AFZHEL-76;CA2EHD2ACTC1;ACTA1COL1A1HSPG2TMSB4XHEL32;DSTNCOL1A2MYH11HEL-S-37;LCP1SPTBN1DPYSL2SPTAN1;DKFZp564P0562VCL;HEL114S100A4ACTR3HEL-S-43;S100A11TPM1TPP1HEL-S-30;PKM;PKM2FLNALMNAPOSTNITIH2TLN1PRELP;MST161LAMC1PTRFF13A1ADH5VAT1HEL-S-273A8K008_HUMAN UncharacterizedGLUD1;GLUD2CSRP1;DKFZp686M148LMNB1ACTR2SH3BGRL3;HEL-S-297HEL-S-34;PEBP1CORO1AHEL107;TKTCPOGNKRT5ARHGDIBMYL6CBR1KCTD12HBA2;HBA1TAGLNTPM3;DKFZp686J1372IGL@GGT5KRT15PSAPCOL14A1hCG_40889;CFHUQCRC2SOD3FGACAPZBRPS18YWHAZMYL12BDPYSL3KRT8HEL-S-123m;ATP5A1
Genes (48): ITIH2, VAT1, ARHGDIB, SPTBN1, DPYSL2, KRT5, DPYSL3, COL14A1, HSPG2, TPP1, TAGLN, CBR1, LAMC1, TPM2, KRT15, SOD3, LMNA, GGT5, KRT8, POSTN, TPM1, COL1A2, F13A1, RPS18, TLN1, PSAP, CAPZB, OGN, CP, COL1A1, MYL6, IGL, FGA, ACTR2, CORO1A, ADH5, ACTR3, UQCRC2, KCTD12, TMSB4X, YWHAZ, MYL12B, FLNA, S100A4, LMNB1, EHD2, MYH11, CAVIN1
